Paper: PMC6075748
Source: Rummagene, which extracts columns of genes from supplementary tables. Genes are given as human symbols even where the study used another organism, and not in the table's order.

Column: pone.0200851.s001.xlsx-J_Cameroon-
Caption: For surveys in **S1 Table**  Surveys of some nematode genera in various sample types from different worldwide locations.Each sheet corresponds to a sampling location and is designated by a letter: A-G, locations in France, H-Z locations outside France, in alphabetical order. Presence of a nematode genus is indicated by ‘x’. When the relative abundance of different genera has been scored, 1 indicates the most abundant, followed by 2, 3, etc. Caenorhabditis (green column), Pristionchus (yellow), Panagrellus (orange) are indicated first. The other groups are indicated roughly in order of ease of extraction from the sample and identification. On the right, in columns 'Caenorhabditis abundance log index’ and ‘Pristionchus abundance log index’, is indicated the abundance log index (see Methods): here 5 is highest and 1 lowest. ‘f’ indicates feeding stages, ‘d’ dauer larvae, in order of abundance, with the caveat that dauer larvae are more difficult to identify than feeding stages. Note that the care and timing with which the different nematodes were identified and monitored for number and stages differ among the different sampling dates and locations. Some data for Caenorhabditis in sheets D-F are from [26,49]. Pristionchus are best distinguished from other diplogastrids in the adult stage; thus, a '*' in the ‘other diplogastrid’ column indicates that these diplogastrids could have been Pristionchus. The Caenorhabditis species are abbreviated ‘Cel’ for C. elegans, ‘Cbr’ for C. briggsae, ‘Cre’ for C. remanei, ‘Ctr’ for C. tropicalis, ‘Cvi’ for C. virilis, ‘Cpo’ for C. portoensis, ‘Cmo’ for C. monodelphis. Latitude and longitude coordinates are indicated with the number of digits corresponding to the precision.(XLSX)  Click here for additional data file
Genes (7): C2 C4A C9 C5 C3 C6 C7

Column: pone.0200851.s001.xlsx-O_Heidelberg-
Genes (5): HDAC4 HDAC2 HDAC6 HDAC5 HDAC3

Column: pone.0200851.s001.xlsx-W_Tuscany-
Genes (11): F5 F3 ATP5PF F12 MAMLD1 F2 F7 F11 F10 F9 F8
